Paper: PMC9690689
Source: Rummagene, which extracts columns of genes from supplementary tables. Genes are given as human symbols even where the study used another organism, and not in the table's order.

Column: genes-13-02153.nxml--Genes
Caption: normalization. Every sample was repeated in triplicate and primer sequences are listed shown in **Table 3**  qPCR primer informationGADPHALOX5APUSPL1CHRNA9EFNA5
Genes (6): ALOX5AP, COG6, EFNA5, KCNA1, KLHL1, NEDD4L
